Paper: PMC6779022
Source: Rummagene, which extracts columns of genes from supplementary tables. Genes are given as human symbols even where the study used another organism, and not in the table's order.

Column: mp9b00393.nxml--fractions
Caption: of colistin (38.8% w/w) compared to fractions F1–7 (400–750 min retention time, 2.1–5.5% w/w) (**Table 1**)  Protein Content and Antimicrobial Activity (Mode MIC, n = 3) of Colistin Sulfate and Collected FractionsaF1F2F3F4F5F6F7F8colistin
Genes (6): F8 F5 F2 ATP5PF F3 F7
